Paper: PMC11483270
Source: Rummagene, which extracts columns of genes from supplementary tables. Genes are given as human symbols even where the study used another organism, and not in the table's order.

Column: CAC2-44-1168-s001.docx-2-Genes
Genes (9): CTLA4, PDCD1LG2, TNFRSF18, TNFRSF4, CD274, CD40, ICOS, CD28, CD27

Column: CAC2-44-1168-s001.docx-2-Alternative_Names
Genes (7): ICOS, LAG3, PDCD1, TNFRSF18, CD40, CTLA4, CD27
